Paper: PMC4333300
Source: Rummagene, which extracts columns of genes from supplementary tables. Genes are given as human symbols even where the study used another organism, and not in the table's order.

Column: 13321_2015_Article_52.pdf-2-Target
Genes (8): ADORA3, BDKRB2, CCL28, CHRM1, CHRM3, CNR1, CTSK, TOP1

Column: 13321_2015_Article_52.pdf-2-Target_2
Genes (6): CYP17A1, MMP8, OPRL1, PDE5A, PTGER3, SLC5A2

Column: 13321_2015_Article_52.pdf-6-Unnamed_0
Genes (18): ADORA3, BDKRB2, CCL28, CHRM1, CHRM3, CNR1, CTSK, CYP17A1, EPHX2, HMGCR, JAK2, KIF11, MMP8, OPRL1, PDE5A, PTGER3, SLC5A2, TOP1
